Paper: PMC9207021
Source: Rummagene, which extracts columns of genes from supplementary tables. Genes are given as human symbols even where the study used another organism, and not in the table's order.

Column: JIR2022-6588144.nxml--Gene
Caption: the NCBI database (https://www.ncbi.nlm.nih.gov) and PrimerBank (https://pga.mgh.harvard.edu/primerbank/), synthesized by Sangon Biotech, as shown in **Table 1**  mRNA primer sequencesβ-ActinAntisensePTGS2MYCCDKN1AJUNTNF-αIL-6IL-1β
Genes (6): CDKN1A, IL1B, IL6, JUN, MYC, PTGS2
